Paper: PMC9791781
Source: Rummagene, which extracts columns of genes from supplementary tables. Genes are given as human symbols even where the study used another organism, and not in the table's order.

Column: 13048_2022_Article_1081.nxml--CD_markers
Caption: and cultured cells were processed for flow cytometry according to the Feisst et al. [**1**]  CD markers used in cell sortingCD326CD34CD31CD90PDPNCD73CD105CD146
Genes (6): CD34, MCAM, NT5E, PDPN, PECAM1, THY1
